Source: Rummagene, which extracts columns of genes from supplementary tables. Genes are given as human symbols even where the study used another organism, and not in the table's order.

Genes (6): ACTN1, ATP5F1D, ATP5PD, ATP5PF, GAPDH, NHERF1
Column: main.nxml-Table_1-Gene

Paper: PMC12396407
